Gene lists read by software from the paper's tables and supplementary files (Rummagene). Names were converted to human gene symbols, whatever the organism studied; row order is not kept.

Genes (26): AR, AREG, BCL2, BRCA1, BRCA2, CAV1, CCND1, CCNE1, CD44, CDH1, CGA, CXCL12, CXCR4, DNMT3B, ERBB2, ERBB3, ERBB4, HAS2, KRT19, MKI67, MYC, RB1, SRC, TERT, TIAM1, TOP2A
Column: 1476-4598-3-37.nxml--Genesa; 1476-4598-3-37.nxml--GENES
Caption: The results for the **4**  Relationships between the prognostic (+/- relapses) and the mRNA levels of the 47 selected genes in 100 ERα-positive breast tumorsBRCA2DNMT3BCCNE1HMMR/RHAMMMKI67TERTTOP2APLAU/UPACGBERBB2BRCA1CXCR4PTTG1/SecurinSRCp16/CDKN2AAREGSERPINE1/PAI1ERBB3SERPINB5/MaspinCDH1p15/CDKN2BSPP1/OsteopontinETV4/PEA3/E1AFCP/CeruloplasminSERPINB2/PAI2TIAM1RB1ARHAS2TFF1/pS2ESR2/ERβERBB4KRT19ESR1/ERαCXCL12MYCEGFR/ERBB1ARHC/RhoCp14/ARFXLKD1/LYVE-1CD44CGACAV1BCL2PGR/PRPTGS2/COX2CCND1

Paper: PMC544833
